Paper: PMC12686470
Gene lists read by software from the paper's tables and supplementary files (Rummagene). Names were converted to human gene symbols, whatever the organism studied; row order is not kept.

Column: 41522_2025_Article_857.nxml-Table_1-Genes_in_cecal_tissue_samples
Genes (29): RYR1, PSMD12, PLCL1, CDK5R1, GAD2, GNAL, CAMK4, ABAT, PRKCB, DNAH11, PSMB4, PSMA3, PLA2G4C, CPLX3, ITPR1, PSMA1, GNAI1, RELN, DNAH6, KCNQ5, GPX3, PSMA6, ATP6V1G2, PSMB1, PPP1R1B, SDHC, ATF2, DNAI1, GRIN3A

Column: 41522_2025_Article_857.nxml-Table_1-Genes_in_cerebral_cortex_tissue_samples
Genes (32): CREB5, KCNJ3, DRD1, GRIK5, PRKCG, DLGAP1, GRIN3A, CPLX2, GABRG3, SHANK2, PSMB4, CHRNA7, KCNJ6, NDUFA2, SLC6A13, APC, FZD3, SLC1A3, RAPGEF3, CASP7, ACTR1B, PPP3CA, STX1A, GABBR2, GRIN2B, RELN, SHANK1, CACNA1C, GPR37, PSMA5, SLC18A3, PSMB3

Column: 41522_2025_Article_857.nxml-Table_3-Genes
Genes (22): ATF2, PSMB1, PSMA1, ABAT, PSMB4, SDHC, CDK5R1, ITPR1, PRKCG, PPP1R1B, ATP6V1G2, PLA2G4C, SLC1A3, CAMK4, PRKCB, GNAI1, PSMD12, GPX3, PSMA3, NDUFA2, PSMA5, PSMA6

Column: 41522_2025_857_MOESM1_ESM.pdf-1-Gene_ID
Genes (29): CD101, PIK3CD, IL1R1, TNFSF13B, IL12A, SYK, TRAF1, TLR2, TNFRSF13B, IL10RB, CD300LF, CD40LG, TIPE2, BIRC3, BLNK, IL21R, CD8A, IL4R, IL1R2, NLRC3, TNFRSF13C, CD300A, CD247, ICAM1, CD6, TNFRSF17, CD72, CD40, LTB

Column: 41522_2025_857_MOESM1_ESM.pdf-2-Gene_Node1
Genes (12): PIK3CD, CD40LG, BLNK, BIRC3, TNFSF13B, CD40, LTB, TNFRSF17, TNFRSF13B, ICAM1, IL1R1, CD247

Column: 41522_2025_857_MOESM1_ESM.pdf-2-Gene_Node2
Genes (11): TNFSF13B, CD40LG, TLR2, SYK, CD8A, ICAM1, IL1R2, CD6, TNFRSF17, IL21R, TRAF1

Column: 41522_2025_857_MOESM1_ESM.pdf-2-Gene_Node1_1
Genes (10): ICAM1, BLNK, SYK, BIRC3, TLR2, CD40, IL21R, IL1R1, IL1R2, CD40LG

Column: 41522_2025_857_MOESM1_ESM.pdf-2-Gene_Node2_1
Genes (14): TNFSF13B, CD40LG, IL4R, TLR2, CD8A, CD40, IL1R1, CD72, TRAF1, TNFRSF17, TNFRSF13B, IL21R, LTB, SYK

Column: 41522_2025_857_MOESM1_ESM.pdf-2-Gene_Node1_2
Genes (11): IL1R1, PIK3CD, TLR2, TRAF1, LTB, CD40, TNFSF13B, IL4R, CD8A, SYK, CD40LG

Column: 41522_2025_857_MOESM1_ESM.pdf-2-Gene_Node2_2
Genes (15): CD6, SYK, BLNK, ICAM1, CD72, CD40, IL4R, IL1R2, IL21R, IL1R1, CD8A, BIRC3, CD40LG, TRAF1, IL10RB
